Source: Rummagene, which extracts columns of genes from supplementary tables. Genes are given as human symbols even where the study used another organism, and not in the table's order.

Genes (5): SPP1, CDK1, FGB, CDKN1A, NFYB
Column: bjc2011388x7.doc-0-Proved_targets
Caption: Click here for additional data file

Paper: PMC3241557
